Paper: PMC8194133
Gene lists read by software from the paper's tables and supplementary files (Rummagene). Names were converted to human gene symbols, whatever the organism studied; row order is not kept.

Column: 12885_2021_Article_8390.nxml--Row_names
Caption: Further, multivariate analysis was applied to construct a risk signature. As shown in Table **1**  Construction of the risk score signature by the univariate and multivariate Cox regression analysessingle CoefficientAC099850.3ANLNCCNB1CDCA3CDCA8CENPACKS2DLGAP5EZH2GINS1HJURPKIF18BKIF20AKIF2CKIFC1KPNA2MCM2MCM3MCM4MCM6NCAPD2NCAPGNDC80PLK1PRR11SKA3SPC25STMN1TACC3TPX2TRIP13TTKZWINT
Genes (32): ANLN, CCNB1, CDCA3, CDCA8, CENPA, CKS2, DLGAP5, EZH2, GINS1, HJURP, KIF18B, KIF20A, KIF2C, KIFC1, KPNA2, MCM2, MCM3, MCM4, MCM6, NCAPD2, NCAPG, NDC80, PLK1, PRR11, SKA3, SPC25, STMN1, TACC3, TPX2, TRIP13, TTK, ZWINT
